Gene lists read by software from the paper's tables and supplementary files (Rummagene). Names were converted to human gene symbols, whatever the organism studied; row order is not kept.

Genes (10): BEST1, CACNA1F, KCNV2, CNGB3, KCNJ13, TRPM1, CNGB1, CNGA1, CACNA2D4, CNGA3
Column: ijms-21-06925.nxml--Gene_OMIM
Caption: disease-specific genes (mutations), transcripts, or proteins in various ocular tissues are now in practice (**Table 2**)  Therapies for ion channelopathies in practice and clinical trialsKCNJ13Read through in iPSC-RPE in vitroTRPM1BEST1Gene augmentation and CRISPR-gene editing in iPSC-RPEPharmacological chaperons in culture cells (MDCK/HEK293)CNGA3NGB3CNGB1

Paper: PMC7554890
